Paper: PMC8935120
Source: Rummagene, which extracts columns of genes from supplementary tables. Genes are given as human symbols even where the study used another organism, and not in the table's order.

Column: 41420_2022_Article_914.nxml--Unnamed_3
Caption: We next examined whether SARS-CoV-**2**  List of identical cardiac peptides found in SARS-CoV-2 variants in GISAIDSLC4A3TNNI3KCMYA5ASB10MYH7LMOD3GOT1FLNCMYPNHJVTENM2FHOD3MYLK3TTN
Genes (22): ANKRD2, ASB10, CASQ2, CMYA5, ENO3, FHOD3, FLNC, GOT1, HJV, KLHL41, LMOD3, MYH6, MYH7, MYH7B, MYLK3, MYPN, SLC4A3, TBX20, TENM2, TMEM182, TNNI3K, TTN

Column: 41420_2022_Article_914.nxml--Cardiac_protein
Caption: We next examined whether SARS-CoV-**2**  List of identical cardiac peptides found in SARS-CoV-2 variants in GISAIDSLC4A3TNNI3KCMYA5ASB10MYH7LMOD3GOT1FLNCMYPNHJVTENM2FHOD3MYLK3TTN
Genes (14): ASB10, CMYA5, FHOD3, FLNC, GOT1, HJV, LMOD3, MYH7, MYLK3, MYPN, SLC4A3, TENM2, TNNI3K, TTN

Column: 41420_2022_914_MOESM1_ESM.docx-0-Gene
Caption: we compared the expression of all human protein-coding genes in heart samples (n = 86**1**)  Supplementary Material
Genes (140): ABRA, ACTA1, ACTC1, ACTN2, ADPRHL1, ALPK2, ANKRD1, ANKRD2, APOBEC2, ASB10, ASB11, ASB15, ATP2A2, BMP10, CASQ2, CAV3, CAVIN4, CCDC141, CDH2, CHRNE, CKM, CKMT2, CLIC5, CMYA5, CORIN, COX6A2, COX7A1, CRYAB, CSRP3, CYP2J2, DES, DHRS7C, DOK7, EEF1A2, ENO3, FABP3, FBXO40, FGF12, FHL2, FHOD3, FITM1, FLNC, FSD2, GATA4, GOT1, HHATL, HJV, HRC, HSPB3, HSPB7, ITGB1BP2, KLHL31, KLHL38, KLHL41, LDB3, LMOD2, LMOD3, LRRC10, LRRC14B, LRRC2, LRRC39, MB, MLIP, MSRB3, MYBPC3, MYBPHL, MYH6, MYH7, MYH7B, MYL2, MYL3, MYL4, MYL7, MYLK3, MYO18B, MYOM1, MYOM2, MYOM3, MYOZ2, MYPN, MYZAP, NALF2, NEBL, NEXN, NKX2-5, NMRK2, NPPA, NPPB, NRAP, PEBP4, PERM1, PKP2, PLA2G5, PLN, PLPP7, POPDC2, PPP1R3A, PXDNL, RBM20, RBM24, RD3L, RPL3L, RYR2, S100A1, SBK2, SBK3, SCN5A, SGCG, SLC25A4, SLC4A3, SLC5A1, SLN, SMCO1, SMPX, SMYD1, SRL, SYNPO2L, TBX20, TBX5, TCAP, TECRL, TENM2, TMEM182, TMT1B, TNNC1, TNNI1, TNNI3, TNNI3K, TNNT1, TNNT2, TPM1, TRDN, TRIM54, TRIM55, TRIM63, TTN, TXLNB, UNC45B, XIRP1, XIRP2
